Paper: PMC3623635
Source: Rummagene, which extracts columns of genes from supplementary tables. Genes are given as human symbols even where the study used another organism, and not in the table's order.

Column: 1134.nxml--Complexname
Caption: pf2; these include all of the polypeptides identified by coimmunoprecipitation except FAP250 and DRC1 (**Table 2**)  Polypeptide ratios in WT and drc-mutant axonemes determined by iTRAQ analysisDRC1DRC2DRC3DRC4DRC5DRC6DRC7DRC8DRC9DRC10DRC11RibbonCCDC39aCaM-IP3CaM-IP4Radial spokeMBO
Genes (14): DRC9 DRC3 DRC7 DRC11 CFAP61 CCDC39 FBXL13 DRC8 DRC4 CFAP251 DRC2 DRC5 DRC10 DRC1
